Source: Rummagene, which extracts columns of genes from supplementary tables. Genes are given as human symbols even where the study used another organism, and not in the table's order.

Genes (5): PLA2G4A, PLA2R1, PRKCA, PRKD1, RELA
Column: EHP376.nxml--Gene
Caption: at 5 loci showed little heterogeneity (I 2 < 24%) between the three studies (**Table 2**)  Interactive effects of single nucleotide polymorphisms with occupational exposure to low molecular weight agents or irritants on current adult-onset asthmap-ValuePLA2G4APLA2R1RELAbRELAPRKD1bPRKD1PRKCA

Paper: PMC5289825
